Source: Rummagene, which extracts columns of genes from supplementary tables. Genes are given as human symbols even where the study used another organism, and not in the table's order.

Genes (5): C2 C3 C4A C5 C6
Column: main.nxml--Cat
Caption: presence of various quinolines was examined (Scheme 1) and the results are summarized in **Table 1**  Reaction optimizationC1C2C3C4C5C6

Paper: PMC10562788
